Paper: PMC7486891
Gene lists read by software from the paper's tables and supplementary files (Rummagene). Names were converted to human gene symbols, whatever the organism studied; row order is not kept.

Column: 41598_2020_Article_71889.nxml--Gene
Caption: transcripts with an FDR < 0.05 (ABCA1, CIB1, FHOD1, FZD6, IL1RL1, and TNS2) (Table **3**)  Average count per million (CPM), false discovery rate (FDR), and fold changes obtained by RNA-seq as well as fold changes and confidence interval (calculated by Mann–Whitney U test) obtained by confirmatory qRT-PCRCIB1IL1RL1ABCA1FZD6FHOD1TNS2
Genes (6): ABCA1, CIB1, FHOD1, FZD6, IL33R, TNS2
